Paper: PMC10958180
Source: Rummagene, which extracts columns of genes from supplementary tables. Genes are given as human symbols even where the study used another organism, and not in the table's order.

Column: CTS-17-e13778-s002.xlsx-Sheet1-Unnamed_1
Genes (387): ABCB1, ABCC1, ABCG2, ABL1, ACACB, ACHE, ACP1, ACP3, ACVRL1, ADH1A, ADH1B, ADH1C, ADH4, ADH7, ADORA3, ADRA2A, ADRA2B, ADRA2C, AKR1B10, AKR1C1, AKR1C2, AKR1C3, AKT1, ALDH1A1, ALOX12, ALOX15, ALOX5, ALOX5AP, AOC3, APH1A, APH1B, APP, AR, ASAH1, ATP12A, AURKB, BACE1, BCHE, BCL2, BRPF1, BTK, CA1, CA12, CA14, CA2, CA4, CA7, CACNA1B, CACNA2D1, CALCRL, CASP1, CASP3, CASR, CCKAR, CCKBR, CD38, CD81, CDC25A, CDC25B, CDC45, CDC7, CDK1, CDK5, CDK5R1, CES1, CES2, CHEK1, CHEK2, CHRM1, CHRM2, CHRM3, CHRM4, CHRM5, CHRNA3, CHRNA4, CHRNA7, CHRNB2, CHRNB4, CMA1, CNR1, CNR2, CPT1A, CRHR1, CSF1R, CSNK1D, CTRC, CTSB, CTSG, CTSK, CTSL, CTSS, CXCR3, CYP11B1, CYP11B2, CYP17A1, CYP19A1, CYP26A1, CYP26B1, CYP2A6, CYP2C19, CYP51A1, DAGLA, DCK, DGAT1, DHCR7, DNM1, DRD2, DRD3, DRD4, EDNRA, ENPP2, EPHB4, EPHX1, EPHX2, ESR1, ESR2, F10, F2, F2R, FAAH, FABP1, FABP2, FABP3, FABP4, FABP5, FASN, FDFT1, FFAR1, FFAR4, FGFR1, FLT4, FNTA, FNTB, G6PD, GABBR1, GABRA1, GABRA2, GABRA3, GABRA5, GABRA6, GABRB2, GABRB3, GABRG2, GCG, GCGR, GCK, GLI1, GLI2, GLRA1, GLUL, GPBAR1, GPR119, GPR18, GPR55, GRIN1, GRIN2B, GRM1, GRM2, GRM5, GSK3B, GSR, GSTK1, GSTM2, GSTP1, GYS1, HAO1, HCK, HDAC6, HDAC8, HLCS, HMGCR, HMOX1, HNF4A, HRH3, HRH4, HSD11B1, HSD11B2, HSD17B2, HSD17B3, HSPA1A, HTR2A, HTR2B, HTR2C, HTR6, ICAM1, IDO1, IL2, IL6, ILK, IMPDH2, ITGAL, ITGB2, ITK, JAK1, JAK2, JAK3, KAT2B, KCNA5, KCNH2, KDM2A, KDM4A, KDM4C, KDM5C, KDR, KIF11, KIT, LCK, LIMK2, LTA4H, LTB4R, LYPLA1, LYPLA2, MAOA, MAOB, MAPK1, MAPK10, MAPK13, MAPK14, MAPK3, MAPKAPK2, MCHR1, MCL1, MDM2, MET, MGLL, MMP2, MPEG1, MTNR1A, MTNR1B, MTOR, NAMPT, NCSTN, NLRP3, NOS1, NOS2, NOS3, NPC1L1, NPY5R, NQO2, NR0B2, NR1H2, NR1H3, NR1H4, NR1I2, NR1I3, NR3C1, NR3C2, NR4A1, NTRK1, OPRD1, OPRK1, OPRM1, OXER1, P2RX7, P2RY1, PAOX, PARP1, PDE10A, PDE4A, PDE4B, PDE4D, PDE5A, PDE7A, PFKFB3, PGK1, PGR, PHF8, PHLPP1, PI4KA, PI4KB, PIK3CA, PIK3CB, PIK3CG, PLA2G1B, PLA2G2A, PLA2G4A, PLA2G7, PLAU, PLG, POLA1, POLB, PORCN, PPARA, PPARD, PPARG, PREP, PRKAA2, PRKAB1, PRKAG1, PRKCA, PRKCD, PRKCH, PRKCQ, PRSS1, PSEN1, PSEN2, PSENEN, PTGDR, PTGDR2, PTGER1, PTGER2, PTGER3, PTGER4, PTGES, PTGFR, PTGIR, PTGS1, PTGS2, PTK2B, PTPN1, PTPN11, PTPN2, PTPN6, PTPRC, PTPRF, PYGL, QPCT, RAF1, RAMP1, RARA, RARB, RARG, RBP4, RET, ROCK1, ROCK2, RORA, RORB, RORC, RPS6KA5, RXRA, RXRB, RXRG, S1PR1, S1PR2, S1PR3, S1PR5, SAE1, SCD, SCN9A, SERPINA6, SHBG, SHH, SIGMAR1, SIRT2, SLC16A1, SLC1A1, SLC22A12, SLC22A6, SLC5A7, SLC6A2, SLC6A3, SLC6A4, SLC6A9, SLC9A1, SOAT1, SQLE, SRC, SRD5A1, SRD5A2, SREBF2, SSTR4, STS, SYK, TAS2R31, TBXAS1, TDO2, TEK, TERT, THRA, THRB, TLR7, TNKS, TOP1, TOP2A, TRPA1, TRPM8, TRPV1, TRPV3, TSPO, TTL, TYK2, UBA2, UGT2B7, UPP1, VDR, YES1

Column: CTS-17-e13778-s002.xlsx-Sheet1-Unnamed_2
Genes (52): ADH1A, ADH1B, ADH7, AKT1, APH1A, APH1B, ASAH1, CDC45, CNR1, CNR2, ENPP2, ESR1, ESR2, FABP4, FFAR4, FNTA, FNTB, G6PD, GLI1, GPR18, GSTK1, IL2, ILK, KAT2B, KDM2A, KDM4A, KDM4C, KDM5C, MGLL, MPEG1, NR1H2, NR1H3, NR1H4, OXER1, PAOX, PHF8, PPARA, PPARD, PPARG, PTPRC, RARB, RORA, S1PR1, S1PR2, S1PR3, S1PR5, SHBG, SHH, TOP1, TOP2A, TRPV1, VDR

Column: CTS-17-e13778-s005.xlsx-Sheet1-Unnamed_1
Genes (27): AKT1, ASAH1, CNR1, CNR2, ENPP2, ESR1, ESR2, FABP4, FFAR4, G6PD, GLI1, IL2, ILK, KAT2B, KDM4C, MGLL, NR1H2, NR1H3, NR1H4, PPARA, PPARD, PPARG, PTPRC, S1PR2, SHBG, TRPV1, VDR
